Gene lists read by software from the paper's tables and supplementary files (Rummagene). Names were converted to human gene symbols, whatever the organism studied; row order is not kept.

Genes (25): ANXA2, ANXA3, ANXA4, C1QA, C1QB, C1QC, CCL2, CCL20, CCL22, CCL3, CCL4, CCL5, CFD, CXCL10, FCN1, ICAM1, IFITM3, IL10, IL12B, IL17A, IL6, NFKBIA, S100A4, S100B, TNF
Column: 12864_2019_Article_5830.nxml--Gene_name
Caption: mixture containing 10 μl of 2 × Supermix, 20 pM of each primer (Table **4**)  Primers used for qRT-PCRTNFGM-CSFIL-6IL-10IL-12BIL-17ACCL2CCL3CCL4CCL5CCL20CXCL10SAANFKBIABeta-DefenseANXA2ANXA3ANXA4GAPDH

Genes (16): ANXA2, ANXA3, ANXA4, CCL2, CCL20, CCL3, CCL4, CCL5, CXCL10, GAPDH, IL10, IL12B, IL17A, IL6, NFKBIA, TNF
Column: 12864_2019_Article_5830.nxml--Gene_Name

Paper: PMC6588900
